Paper: PMC5540814
Source: Rummagene, which extracts columns of genes from supplementary tables. Genes are given as human symbols even where the study used another organism, and not in the table's order.

Column: NIHMS832948-supplement-5.xlsx-TIER1a_CD34_targets-Supplementary_Table_S5_Gene_sets_for_expression_analysis
Caption: AML-related targets, pro-apoptotic targets, and nonspecific targets, which were assessed both individually and combined (**Supplementary Table S5**)  Table S5: NFκB target gene sets
Genes (48): BCL3, BIRC2, BIRC3, BTK, CARD11, CFLAR, CXCL3, EIF4E, ELP1, GADD45B, HOXA9, IKBKB, IKBKE, IKBKG, IRAK1, IRAK2, MAP3K7, MCL1, MEIS1, MYB, MYC, MYD88, NFKB1, NFKB2, NFKBIA, NFKBIE, NFKBIL1, PIM1, PLK1, REL, RELA, RELB, TBK1, TNF, TNFAIP2, TNFAIP3, TNFRSF10A, TNFRSF10B, TNFRSF1A, TNFRSF1B, TNFRSF9, TNFSF14, TNIP1, TRAF1, TRAF2, TRAF3, TRAF6, XIAP

Column: NIHMS832948-supplement-5.xlsx-TIER1b_pro-apoptotic-TIER1b_NFKB_targets
Caption: AML-related targets, pro-apoptotic targets, and nonspecific targets, which were assessed both individually and combined (**Supplementary Table S5**)  Table S5: NFκB target gene sets
Genes (14): BCL2L11, BNIP3, CASP1, CASP4, CASP6, CASP8, CD274, CIDEA, FADD, FAS, FASLG, PTPN13, TNFSF10, TRADD

Column: NIHMS832948-supplement-5.xlsx-TIER2_less_specific-TIER2_NFKB
Caption: AML-related targets, pro-apoptotic targets, and nonspecific targets, which were assessed both individually and combined (**Supplementary Table S5**)  Table S5: NFκB target gene sets
Genes (94): ADM, ADORA1, AGT, AKT1, ALDH3A2, BAX, BCL2, BCL2A1, BCL2L1, BMI1, CCL15, CCL2, CCL22, CCL4, CCL5, CCND1, CCND2, CCND3, CCR7, CD40, CD40LG, CD44, CDKN1A, CDKN2A, CSF1, CSF2, CSF3, CXCL10, CXCL11, CXCL14, CXCL8, CXCL9, DUSP1, DUSP2, EGR2, ELF3, ICAM1, IER2, IER3, IFNA1, IFNB1, IFNG, IGFBP1, IL10, IL11, IL12A, IL12B, IL13, IL15, IL1A, IL1B, IL1RN, IL2, IL2RA, IL6, IL9, IRF1, IRF2, IRF4, JUNB, KITLG, KLF10, LITAF, LTA, LTB, MADCAM1, MAP2K6, MAP4K1, NCAM1, NGF, NOD2, NR4A2, PASK, PCNA, PECAM1, PLK3, PLK4, PRDM1, PRKCD, PTX3, RFTN1, RIPK1, SMAD7, SOD2, TGM2, TIFA, TLR1, TLR2, TLR3, TLR4, TLR6, TLR9, TREM1, YY1

Column: NIHMS832948-supplement-5.xlsx-NF-kB_target_genes_fromKayogaHi-NF-kB_target_genes
Caption: AML-related targets, pro-apoptotic targets, and nonspecific targets, which were assessed both individually and combined (**Supplementary Table S5**)  Table S5: NFκB target gene sets
Genes (44): ADGRE1, AMPH, BCL2A1, BCL2L1, BIRC3, CCL1, CCL22, CCL3, CCR7, CD40, CD44, CD83, CD86, CSF2, CX3CL1, FAS, HLA-F, ICAM1, IER3, IL13, IL15RA, IL6, IRF1, LITAF, LSP1, LTA, NCF2, NFKB2, NOP14, PASK, PRKCD, RFTN1, RRAS2, SLC2A5, SMAD7, SPIB, STAT5A, STX4, TFPI2, TNF, TNIP1, TPMT, TRAF1, WTAP

Column: NIHMS832948-supplement-5.xlsx-NFkB_SAB_pathway_plus-NFkB_SAB_pathway_plus; NIHMS832948-supplement-5.xlsx-All_SABiosciences_NF-kB_lists-NF-kB_SAB_pathway_plus; NIHMS832948-supplement-5.xlsx-All_SABiosciences_NF-kB_lists-NF-kB_SAB_pathway_plus_duplicates_removed
Caption: AML-related targets, pro-apoptotic targets, and nonspecific targets, which were assessed both individually and combined (**Supplementary Table S5**)  Table S5: NFκB target gene sets
Genes (84): AGT, AKT1, ATF1, BCL2A1, BCL2L1, BCL3, BIRC2, BIRC3, CARD11, CASP1, CASP8, CCL2, CCL20, CCL5, CD40, CD83, CFLAR, CHUK, CSF1, CSF2, CSF3, CXCL2, CXCL3, CXCL8, EGFR, EGR1, ELK1, FADD, FASLG, FOS, HMOX1, ICAM1, IFNA1, IFNG, IKBKB, IKBKG, IL10, IL1A, IL1B, IL1R1, IRAK1, IRAK2, IRF1, JUN, LTA, LTBR, MALT1, MAP3K1, MYD88, NFKB1, NFKB2, NFKBIA, NFKBIE, NOD1, PSIP1, RAF1, REL, RELA, RELB, RHOA, RIPK1, STAT1, STX11, TBK1, TICAM1, TIFA, TIMP1, TLR1, TLR2, TLR3, TLR4, TLR6, TLR9, TNF, TNFAIP2, TNFAIP3, TNFRSF10A, TNFRSF10B, TNFRSF1A, TNFSF10, TRADD, TRAF2, TRAF3, TRAF6

Column: NIHMS832948-supplement-5.xlsx-NFkB_SAB_pathway-NFkB_SAB_pathway; NIHMS832948-supplement-5.xlsx-All_SABiosciences_NF-kB_lists-NF-kB_SAB_pathway; NIHMS832948-supplement-5.xlsx-All_SABiosciences_NF-kB_lists-NF-kB_SAB_pathway_duplicates_removed
Caption: AML-related targets, pro-apoptotic targets, and nonspecific targets, which were assessed both individually and combined (**Supplementary Table S5**)  Table S5: NFκB target gene sets
Genes (84): AGT, AKT1, ATF1, BCL10, BCL2A1, BCL2L1, BCL3, BIRC2, BIRC3, CARD11, CASP1, CASP8, CCL2, CCL5, CD27, CD40, CFLAR, CHUK, CSF1, CSF2, CSF3, CXCL8, EGFR, EGR1, ELK1, F2R, FADD, FASLG, FOS, HMOX1, ICAM1, IFNA1, IFNG, IKBKB, IKBKE, IKBKG, IL10, IL1A, IL1B, IL1R1, IRAK1, IRAK2, IRF1, JUN, LTA, LTBR, MALT1, MAP3K1, MYD88, NFKB1, NFKB2, NFKBIA, NFKBIB, NFKBIE, NOD1, PSIP1, RAF1, REL, RELA, RELB, RHOA, RIPK1, STAT1, TBK1, TICAM1, TICAM2, TIMP1, TLR1, TLR2, TLR3, TLR4, TLR6, TLR9, TNF, TNFAIP3, TNFRSF10A, TNFRSF10B, TNFRSF1A, TNFSF10, TNFSF14, TRADD, TRAF2, TRAF3, TRAF6

Column: NIHMS832948-supplement-5.xlsx-NFkB_SAB_signaling-NFkB_SAB_signaling; NIHMS832948-supplement-5.xlsx-All_SABiosciences_NF-kB_lists-NF-kB_SAB_signaling; NIHMS832948-supplement-5.xlsx-All_SABiosciences_NF-kB_lists-NF-kB_SAB_signaling_duplicates_removed
Caption: AML-related targets, pro-apoptotic targets, and nonspecific targets, which were assessed both individually and combined (**Supplementary Table S5**)  Table S5: NFκB target gene sets
Genes (84): ADM, AGT, AKT1, ALDH3A2, BCL2A1, BCL2L1, BIRC2, BIRC3, C3, CCL11, CCL2, CCL22, CCL5, CCND1, CCR5, CD40, CD69, CD80, CD83, CDKN1A, CFB, CSF1, CSF2, CSF2RB, CSF3, CXCL1, CXCL10, CXCL2, CXCL8, CXCL9, EGFR, EGR2, F3, F8, FAS, FASLG, GADD45B, ICAM1, IFNB1, IFNG, IL12B, IL15, IL1A, IL1B, IL1R2, IL1RN, IL2, IL2RA, IL4, IL6, INS, IRF1, LTA, LTB, MAP2K6, MMP9, MYC, MYD88, NCOA3, NFKB1, NFKB2, NFKBIA, NQO1, NR4A2, PDGFB, PLAU, PTGS2, REL, RELA, RELB, SELE, SELP, SNAP25, SOD2, STAT1, STAT3, STAT5B, TNF, TNFRSF1B, TNFSF10, TP53, TRAF2, VCAM1, XIAP

Column: NIHMS832948-supplement-4.xlsx-Supp_Table-Supplementary_Table_S4_Additional_genes_and_mutations_targeted_in_custom_capture_sequencing
Caption: as described previously.33 Capture probes for additional SNV and exon targets (as listed in **Supplementary Table S4**)  Table S4: Additional genes and mutations targeted in custom capture sequencing
Genes (282): ABCG2, ABTB1, ADAM11, ADAMTS12, ADCY5, ADGRG4, AKAP13, ALPK3, ANK2, APOB, ARAP2, ASXL1, ATG16L1, ATP10B, ATP2B3, BAP1, BCOR, BICRAL, BMPER, BOD1L1, BRINP3, BSN, C5, CACNA1B, CACNA1E, CACNA1G, CACNA2D3, CADM2, CADPS, CALR, CBFB, CBL, CCDC186, CD74, CEBPA, CECR2, CELSR3, CHD4, CHEK2, CLEC18B, CMYA5, CNTN5, CNTNAP4, COL12A1, COL5A3, CRISPLD1, CROCC, CSF3R, CSMD1, CSMD3, CUEDC1, CUL1, DCHS2, DCLK1, DDR2, DDX11, DDX41, DEUP1, DIS3, DLC1, DNAH5, DNAH9, DNAI1, DNMT3A, DNMT3B, DOCK2, DRD2, DSCAM, DST, DYNC2H1, DYSF, E2F8, EDIL3, EED, EGFR, EPHA10, EPPK1, ETV6, EZH2, FAM47A, FCGBP, FKBP8, FLG, FLRT2, FLT1, FLT3, FOXP1, FREM2, FRYL, GALNT18, GAS6, GATA1, GATA2, GBP4, GIGYF2, GJB3, GPR183, GRID1, GRIK2, GRIK4, GRM3, GRM8, GSTK1, HCFC1, HCFC2, HECW1, HIVEP1, HMCN1, HNRNPK, HUWE1, HYDIN, IDH1, IDH2, IKZF1, IKZF4, ILDR1, IQCN, ITPR3, JAK1, JAK2, JAK3, JAKMIP3, JARID2, KANSL1, KCNA4, KCNH2, KCNK13, KCNQ2, KCNT1, KCNU1, KDM1A, KDM1B, KDM3B, KDM6A, KDR, KIF2B, KIT, KMT2C, KRAS, KRT19, KRT79, KSR2, LIAT1, LNX1, LRBA, LRIT1, LRP1B, LRRC4, MAGI2, MAP1B, MAP2, MED12, MEFV, MEGF8, MPL, MTA2, MTMR8, MTUS2, MUC16, MUC5B, MYB, MYC, MYH4, MYO5B, MYOC, MYOM3, N4BP1, NALCN, NAV1, NF1, NFE2, NLRC4, NMUR2, NPM1, NR2E1, NRAS, NRXN3, NTRK3, OR11H12, OR13H1, OR8B12, P2RY2, PARP4, PCDHA13, PCDHA6, PCDHB1, PDCD2L, PHACTR1, PHF6, PHIP, PKD1L2, PKD2L1, PKHD1, PKHD1L1, PLCE1, PLEKHH1, PNPLA7, PPP1R3A, PRAMEF2, PRP4K, PRPF8, PSME4, PTCH1, PTEN, PTPN11, PTPRN, PTPRT, R3HCC1L, RAD21, RBBP4, RFC3, RIMS1, RIPOR1, RNF213, RPL9, RUNX1, RUNX1T1, RYR1, RYR3, SAXO2, SCAF8, SCAI, SCARB1, SCML2, SCN1A, SEMA3A, SEMA4A, SETBP1, SF3B1, SH2B3, SHC1, SHROOM2, SI, SLC12A3, SLC38A12, SLC39A5, SMC1A, SMC3, SMG1, SPEG, SPEN, SRSF2, STAG2, STC2, STRIP2, STRN, SUZ12, SYNGAP1, SYT15, TCEAL3, TCEAL6, TERT, TET1, TET2, THRAP3, TLCD3B, TLE4, TMEM255B, TNC, TOP3B, TP53, TRA2B, TRIO, TRPM3, TTBK1, TTN, TUBA3C, TYK2, U2AF1, UNC5B, USP6, USP9X, VARS2, VCAN, WAC, WT1, XIRP1, ZBTB33, ZC3H18, ZFHX4, ZNF687, ZRSR2
